Gene lists read by software from the paper's tables and supplementary files (Rummagene). Names were converted to human gene symbols, whatever the organism studied; row order is not kept.

Genes (8): BTLA, CD200, CD47, CD96, CTLA4, KIR2DL1, LAG3, TIGIT
Column: ijms-25-06707.nxml-Table_1-Checkpoint

Paper: PMC11204190
